Source: Rummagene, which extracts columns of genes from supplementary tables. Genes are given as human symbols even where the study used another organism, and not in the table's order.

Genes (62): SLAMF8, ARHGAP15, IL10RA, HCK, SLAMF1, ITGB2, C1QC, HLA-DQA1, HLA-DRA, LY86, FGR, TYROBP, HCST, FCGR2A, CSF1R, LST1, PTPRC, SH2D1A, FCER1G, CORO1A, GMFG, CD1D, IL2RB, PIK3CD, CD37, HLA-DOA, CD27, SIGLEC10, CD53, FLI1, ITK, TLR7, CD48, LCP2, CYBB, WAS, NCKAP1L, C1QB, CD4, NCF1, LILRB3, HLA-DPB1, CSF2RA, HLA-DPA1, HLA-DMB, IL7R, MERTK, CD72, CD3G, C1QA, CD14, P2RX7, CD247, LAIR1, CD3E, STAT4, HAVCR2, ITGAL, SPI1, BTK, C3AR1, CCR7
Column: Table5.xls-SupplementaryTable6_hubgene_HR-Supplementary_Table_S5_Type_I_T_helper_cell-related_gene_signature
Caption: Click here for additional data file

Paper: PMC9011157
